Gene lists read by software from the paper's tables and supplementary files (Rummagene). Names were converted to human gene symbols, whatever the organism studied; row order is not kept.

Genes (189): IQCK GRB2 WDR25 SLC16A13 MMRN2 EID2 PPP2R2D HNRNPA0 BNIP3 FBXO45 SLC25A30 SPRYD4 UBE2N TCP11L1 KICS2 TRAF6 GOLIM4 USF3 SLCO3A1 ERICH5 C11orf68 BET1L PDIK1L PRPF8 RIMKLA RPS6KA3 RAB1B JUP KDM2A NOC3L CCDC121 ATP2A2 SUGCT NET1 TOMM5 MRPS22 SLC26A9 TIMM22 TMEM167A DCTN2 STAT5B ZBTB4 ADCY5 TMEM9B ZBTB21 RNF26 PLEKHF2 NMNAT1 CASKIN2 RMDN1 NECTIN3 KAT5 C18orf32 FAM91A1 CTDSP2 GPR160 CDC26 ZSCAN2 A2M TYMS WSB2 EIF1AD VSIG10 TOMM20 TADA2B PXMP2 ZNF622 UBXN2A CSTF2T IMP3 NCKAP5 CES2 PNMA1 AGFG1 THAP2 CHMP6 PSMD2 MSRA SLC35A4 CEP19 TTLL11 RAB6A PSMD1 ANGEL2 LCLAT1 EIF1AX RSRC1 SLC22A13 LARP7 FZD4 RELA RUFY1 TRMT10C GBA1 ZNF791 CTDNEP1 VANGL1 PAAF1 YES1 EIF1 ACAD9 TBL1XR1 NLRP6 SEC24C LEMD3 THAP5 MED16 RNPEP STOX2 SMIM19 THAP6 SH3BP5L ZHX3 PDZK1 ZBTB41 ERCC4 MSL2 ANKS4B SLCO4C1 FAM174A ZNF613 ATG13 YPEL2 PTPRM MIMS1 ARV1 SMAD2 SCN4B B4GAT1 RALGAPA1 ANO6 OXSR1 DMXL1 LONRF3 ACER2 ZBTB33 TOM1L2 UNC119B ASB8 MAP3K11 SRP72 MYD88 KBTBD11 CSTF3 CKS1B ADH6 DMRTA1 DOLK TRAM1L1 PDE12 MTHFR PCCA SLC60A1 IP6K1 PITPNA PDP2 MISO1 FAM222B CKAP5 CIMAP3 MTX1 TNK1 SHMT1 CHD9 CTBP2 RIC8A TCEANC MGA RBM4 DDX23 NAA20 SP3 DENND4A LYSMD3 SMCR8 MBLAC2 CYP7B1 MIEF2 COMMD1 GOLGB1 KLHL15 DENND6A AKIRIN1 TOP3A CD34 DHX36 UQCC4 FLII KCMF1
Column: 41419_2024_6896_MOESM4_ESM.pdf-19-CBWD1

Genes (188): ABAT ZBTB18 CCDC149 LRRC19 TOB2 PCGF5 BTBD9 COPB2 LRRC57 RNF41 NIPSNAP1 SCFD2 PRKD1 TCAIM CREB3L2 GEMIN4 DHTKD1 KLHL11 YOD1 DIABLO DENND5A TMEM106A ZFP1 FBXO34 FAHD1 SKA2 AFMID POLR2A LACC1 JRKL EXOC3 SLC25A42 MRPS23 SLC25A21 ACSM5 PITPNB TSHZ1 MRFAP1 RIPK4 ZNF366 TMEM252 DCTPP1 TIGD2 RBM43 POGLUT3 TYW2 GET1 EDC3 ATP6AP2 ELMOD2 BBS10 FAF1 GALNT11 PAQR7 EIF3C MED14 GTF2H2C PURA PPP1R2 SPTY2D1 ARHGEF37 RMI1 HOXC10 ZNRF3 APOLD1 MRFAP1L1 ATL3 C6orf120 OAZ2 C5orf24 ADO CCDC43 PRKAG1 CMTR2 PTGR3 DAZAP2 TMEM107 PJA1 AMIGO1 TCEAL8 TMEM102 TM2D3 PLCB1 SF3A3 IGIP PARD6G PFAS ST6GALNAC3 MB21D2 MIGA1 ZNF543 MAML2 SLC25A20 C14orf119 SNRPE PDXDC1 SNN CCDC87 PRR14L SNX18 PAK2 ZNF322 KCTD2 SEPHS2 PRKRA BCOR ALG12 EIF4ENIF1 SLITRK4 DDX28 NSMCE3 NT5DC1 ZBTB2 KBTBD3 COA5 AP3M1 NGRN TMEM64 CYB5D1 SRPRA SELENOF FOXO4 INTS5 RWDD4 TMIGD1 ZFP3 AP2A2 GLUD2 SUZ12 BKGD ZNRF2 RAD23A BRI3BP RABIF SETD3 NRIP1 FAM219B ZNF48 SYNM ZNF329 GCC1 FARSA ZNF623 ADI1 CBX6 BBS12 DDX10 USP18 CDC42EP4 HAPSTR1 H2AC6 DNAJC22 ZSCAN22 ZNF792 SERTAD2 YIPF6 TBK1 FUCA1 IBA57 SUMO3 KLHDC7A ZNF664 TMEM186 LIN9 PLEKHM3 ASB7 CEP97 P2RY8 RELL1 DIPK2A IMMP2L ACBD3 MPI EXOC7 TMEM50A MCFD2 TMTC2 TDRKH CCDC89 PTPN11 DHFR2 IST1 RNF135 MAF SIAH2 HMGN4 MRPS16 TAF7
Column: 41419_2024_6896_MOESM4_ESM.pdf-20-C2orf69

Genes (188): LRRK2 KAZN ANKFY1 PIGN PNRC2 SPIN4 KDM4D AMZ2 SMIM15 LIN54 GTF2F2 ZNF420 ZSCAN25 IGF2R CDIN1 IFIT1 TCEA1 GSPT2 NF1 SOWAHB ZNF569 PCBP2 ANKRD46 ERI2 QRFPR C15orf61 TRAPPC4 YRDC FITM2 MRTFB C1D SPTAN1 KLHL32 TDRD7 PELI1 NOC2L METTL9 LRP10 TPK1 NYX HOXA4 VEPH1 BICD2 ZNF79 WDR5 TMLHE DDI2 PSMD12 NBR1 BCR ZNF33B CXorf38 SPATS2L NHEJ1 TSPYL4 SVIL MAGEH1 HDAC2 KIAA0825 SMTNL2 MAML3 BLOC1S5 SHTN1 POFUT4 TRMT2B ZNF136 MORF4L1 KLHL27 KIAA1671 XRCC6 GMFB SRGAP2B PARVA RTL6 STRN3 MTF1 FOCAD ENTPD5 PTAR1 TAF9B USP7 ARHGEF12 DRG1 SRL FAT4 PIK3R4 TOPORS MYO18A NEMP2 TMEM26 TBC1D9B TMT1A WWOX GDAP2 TCN2 GPATCH8 NELFB HSPA14 AGMO FAM53B TSPYL1 ILRUN SRSF10 ZNF396 ANXA4 BCDIN3D TMEM203 UBQLN2 DYNC2H1 PPTC7 NHLRC3 CHM AIDA RNFT1 B3GLCT ZDHHC9 ZNF398 HMGB1 MTARC1 TARS3 MRPL30 SIPA1L1 TAL2 ZNF33A CYP4A11 NIF3L1 SLC22A4 RPF2 TECPR2 TEAD1 ZFP91 MYO6 NCR3LG1 HEXIM1 FAM120AOS SUMO2 STK40 NHLRC2 MAPT ZSCAN26 PPP1R26 POLR3C DYNC1H1 DPP4 ZNF624 RAD51D IARS1 TRIM33 THNSL1 SEPTIN10 LAMP1 BLOC1S4 KPNA4 ZNF669 WDSUB1 LYRM7 ACADSB PPP1CC ARID2 PRPF40A NOP9 SP1 MPHOSPH8 PBX1 TRIM69 PIGP ZBTB6 CHP1 SLC22A24 SYN3 IFT70A NKRF KCTD21 PABIR1 MOSMO ZBTB44 YTHDF3 ZNF124 TMEM220 KATNA1 ASB13 PLXNB2 TMEM17 MME SF3B3 SESTD1 PPARA HTT
Column: 41419_2024_6896_MOESM4_ESM.pdf-21-PPIL6

Genes (189): CHIC1 PPP1R10 ZKSCAN8 KTI12 GNL1 VDAC1 TOP1 SYS1 CDC42BPB ZNF28 INSYN2B RIMOC1 SCAF8 SLC35B4 PNP COPS8 TMA16 ABCF1 SELENOT TCEA3 TUSC1 ETFRF1 LIN52 SUPT4H1 HYLS1 LTN1 DAXX SULT1C4 HACD2 TCAF1 SREBF2 LNP1 SFT2D2 IPO9 ZXDA HLA-E CRYZL1 HMGN2 KLHL9 MACO1 C6orf47 NRAS ZNF652 RNF5 EEF1AKMT2 CIPC MBD5 IFT54 GIGYF2 GPN1 DDO FBXO48 ZNF480 BAG6 KIFBP SDAD1 CALM1 TYW1 SLC22A6 TRIM10 MAGEE1 SPRED2 ZBTB10 GLMP CD2AP HSPA1L NEU1 TRIQK SKIC3 TXNRD3 FKBPL ZNF627 ARMCX6 CHAMP1 PRMT6 AVPR1B NKIRAS1 CHUK TFDP1 SMG5 LGR4 MAN1A2 CTNND1 RBMXL1 GET3 MYO1C DZIP3 PRIM1 HIBCH INPP5F ITSN2 VARS1 CYS1 ASPH RAB12 NUP62 PHACTR4 COG8 SGTB MRPS18B GPATCH3 MFAP3L SOWAHC UVRAG NAGA ZNF649 MAK16 OPA1 SNX2 UBE2J1 CAPZA2 ZXDB ASAH2B UNC13B ATL1 SFT2D1 DCLRE1A SACM1L SYNJ2BP MBP HSD17B11 PJA2 PPP1R11 TSN DENND1C DCAF12 GPANK1 AGPAT1 ZNF155 ZNF181 BRD2 ARHGAP19 SH3BGRL2 YTHDF2 OSTC TOGARAM1 LRBA WWP2 SDHD TLK1 MARCHF5 MIER1 IPO7 GFPT1 GK PHF2 JPT2 BMPR2 SLC22A12 PLPP6 TMEM170B TRIM39 DCTN1 SGMS1 MAP3K3 GPRASP3 SLC9A6 ATG9A NCOA6 ZNF468 HSD17B8 COX20 SIRAL1 CHML TATDN3 ZNF830 ZBTB14 SAMD5 ZNF770 MCMBP DDX42 RUNDC1 VPS13A HELZ CNOT7 FAN1 POU3F3 TRIM13 ADH5 ZNF425 C6orf89 ECI2 MTOR ZNF71 CTR9 PRRC2A MRPL42 PBX2 TAF13
Column: 41419_2024_6896_MOESM4_ESM.pdf-22-RPE

Genes (142): PET117 ZNF845 NCOA4 CISD3 PI4KA SYNRG NUDT3 CUX1 ARFGAP3 ZSWIM7 KLLN UBXN2B UTP14C GGNBP2 PPP3R1 PABPC4L TXNDC5 CHURC1 ACBD6 TXNIP SEC22B OTUD7B TAF9 STON1 MGAM B3GALT9 ADSL UGT1A9 CRCP C1orf210 PDXP MDP1 ZNF225 DHFR SMIM7 DDX3X PECAM1 UMAD1 BRD3OS HOMEZ AATF CWC25 ZBED1 THTPA SMIM30 NBPF1 LIX1L C4A CLIC1 VMA12 MRPL45 ZCCHC3 BCKDHA DDX52 ATXN7L3B PNMA2 ZNF260 ARPIN PPP4R3B TMEM250 TRIL EID1 LSM14A RBM12 USP51 ATXN1L VPS52 ZNF407 MRPL46 ACAD11 PRAG1 FPGT VAMP2 TMEM167B GNG10 ZNHIT3 NFS1 TMEM185B FASTKD5 SMIM13 PCDHGC3 ZNF2 ARPIN-AP3S2 ARHGEF28 TMEM242 SLC5A8 SOCS7 TRIM26 DYNLL2 PIGW DCP1A GALNT4 USP27X ZNF324B GATC MARS2 PARG ZNF658 ZNF134 CCPG1 PPP2R2A PIP4K2B BRK1 RNF115 AP5B1 C22orf39 FAM185A GTF2I AMACR WDR46 TMEM35B RDH14 AS3MT DEMA1 RBM8A ZBTB22 ITGA1 CTSO TMEM150C SRSF8 ZNF595 NOL7 CHMP1B CYFIP1 MICAL3 PEX26 ZNF670 POLR2M DENND11 SELENOP ZNF253 SLC35F6 LEPROT TTC4 HNRNPUL2 PPP1CB AQP1 B3GNT9 ALG11 CENPS-CORT RNF103 RBM14
Column: 41419_2024_6896_MOESM4_ESM.pdf-23-TMX2

Genes (88): KPRP KRT77 HRNR ILF3 H2AZ1 PKP1 KRT31 KRT80 H2BC12 KRT2 GBP1 HSPA8 TXN KRT6B DSC1 HNRNPU TUBA1B PHB2 ENO1 RBM3 HSP90B1 KRT14 KRT34 MEF2C ANO8 KRT6A KRT10 KRT4 H1-2 TAF15 KRT78 CIRBP KRT18 LTF MKI67 DEFA1 OFD1 KRT15 HNRNPD H2BC13 HNRNPR KRT85 SLC4A8 RPL15 CUL3 ALB TGM1 TGM3 BCLAF1 ATP5F1A MYH9 SLC25A5 DSG1 FABP5 THADA KRT1 YLPM1 LYZ PPIA ACTB RPL7 PTMA NUCLEOLIN DSP GSDMA CTSD KRT17 JUP ANXA2 KRT5 H2AX RPS27A RPS4X RPL13 ILF2 KRT9 PIP EEF1A1 YWHAE LMNA VIM KRT19 HSPA5 KRT16 BIRC5 NUCKS1 H4C1 S100A7
Column: 41419_2024_6896_MOESM5_ESM.pdf-0-Unnamed_1

Genes (130): PSPC1 SERBP1 PHGDH MRPL58 KPRP ZNF326 SCAMP3 KRT10 MRRF PLEC RPS27A EMG1 MRPL38 AIFM1 RPL36 GANAB MT-CO2 MDH2 IARS2 SRP9 MYH10 RPSA2 SHMT2 S100A8 ZC3H15 PSMA5 MIA3 NDUFV1 NDUFB1 NOP16 KRT1 HYOU1 TRA2A KRT80 RBM14 PYCR1 VAPA CDK1 SLTM RPL34 P4HB RBM8A RPS20 MTDH COX5B SNRPD2 GNB1 NAP1L1 KRT28 KRT18 SCO2 RPL19 CAPRIN1 PSMB1 SLC25A5 RANGAP1 FLG2 RPS8 RBMX AMOT PABPC4 RPS18 POR POLDIP3 OCIAD1 TRMT10C GLA PNPT1 ERP29 RPL23 CIRBP SSR4 LRRC59 KRT6A LBR TMED10 NDUFS6 NAPA SRSF7 EMD NACA TIMM44 PSIP1 LETM1 TIMM8A NASP HMGN2 VDAC2 LAMB1 GRSF1 PHB2 COQ9 TPX2 DAZAP1 TUFM RTCB RPS6 TRPM4 TRIM28 DSG1 NUP54 FUBP3 IKBIP SLC7A5 PSMB6 CS KRT6B RPN2 DARS2 GCSH IK GFM1 HNRNPR PRDX5 NOL12 RPL4 S100A7 ESYT1 SNRPC GLUD1 ATP5PF ANXA11 TOMM22 CCDC86 ECI1 PIP SRRM1 TKT ATP1A1 RHOT2
Column: 41419_2024_6896_MOESM5_ESM.pdf-1-G3BP2

Genes (130): RTCB ATP1A1 DAZAP1 MIA3 RPSA2 S100A8 ANXA11 TRAP1 GLUD1 CAPZB RPS11 NAPA RANGAP1 PNPT1 TKT VDAC1 MRPL2 GFM1 UQCRFS1 LRPPRC CCDC86 SCAMP3 PYCR1 MYH10 TMED10 PPP1CC TUFM RPS18 RPL4 TPX2 PHGDH GANAB VAPA EMG1 POLDIP3 HMGN1 FLG2 SRP9 PLEC ATP5PD NASP POR MDH2 HYOU1 HSD17B4 SSR4 ALDH9A1 FUBP3 PSMA5 NOL12 SNRPC OCIAD1 RPL36 CFL1 IKBIP EMD SLC3A2 THRAP3 FAM162A NDUFS6 IK MRRF TOMM22 RPS6 PABPC4 PSMB1 PRDX3 NUP54 DARS2 COX5A GCSH COQ9 HSPE1 EIF4A1 RBM8A RPS27 PGK1 TRMT10C NDUFB11 NDUFV1 TRPM4 IARS2 MRPL38 ECI1 HMGN2 MT-CO2 PSMB6 RPL13A RHOT2 RCN2 PSPC1 LRRC59 RPS8 NAP1L1 PPA2 NACA LETM1 RPL19 TRIM28 RPL23 LAMB1 ESYT1 SLC7A5 ZC3H15 SNRPD2 P4HB MRPL58 GRSF1 SERBP1 RBMX AZGP1 TIMM8A CDK1 PSIP1 GLA GNB1 SCO2 RPN2 SHMT2 NOP16 COX5B MTDH LBR RBM15 CCT8 PARP1 PRDX5 VDAC2 ZNF326 TRA2A
Column: 41419_2024_6896_MOESM5_ESM.pdf-1-CAPRIN1

Genes (128): RPL13A HMGA1 HNRNPU PCBP1 EIF4A1 EEF1A1 SYNCRIP MTHFD1 ERH SNU13 MKI67 SDHA ECH1 YBX1 PHB1 SNW1 RPS27 SUB1 PRMT1 LDHB RPS3 RPL18 GOLGB1 PSMA3 EIF4B PKP1 TRAP1 CSTF2T HNRNPC PGRMC1 MYDGF RPL38 SPTAN1 COX5A RPL9 MRPS7 MCCC2 PARP1 PTGES3 SEC22B PEBP1 RAB7A HSPA8 GATC NDUFS3 MRPL9 PCYOX1 SLC3A2 PPA2 BRD4 SRSF8 AZGP1 SF3A3 GSN MRPL16 SRSF9 ERAL1 MRPL12 THRAP3 NUP35 RPL28 HSPE1 MRPS26 RUVBL1 VDAC1 HADHA DSP DDX1 FAM162A YWHAG TOMM70 MRPS28 PLD3 EIF2S3 JUP MAZ GAPDH CCT8 H2BC12 GOLM1 LRPPRC HSPA5 TMPO FUS RPL11 POFUT1 DAD1 ANXA2 KHSRP EMC8 MRPL2 ATP5PD UQCRC2 HSPA4 PMPCA DBN1 SEC63 GSTK1 SSR1 SARNP PPP1CC TIMCC PRDX3 RCN2 RPS11 MATR3 ALDH2 CBX5 CAPZB CWC15 TIMM9 SEC61B RBM25 GLS PGK1 CFL1 TXNDC5 ILF2 UHRF1 NDUFS2 RPL7A SAFB2 LMNA HMGN4 HMGN1 CCDC124 HSD17B4 RPL27
Column: 41419_2024_6896_MOESM5_ESM.pdf-2-RBM15

Genes (133): SUB1 MAZ CACYBP DBN1 SAFB2 RPL9 RPL17 MTHFD1L MRPL9 SNW1 NDUFS2 RPL32 TIMM9 ATP2A2 RAB11B TMPO RPL27 ERLIN2 GPATCH4 FAU XRCC6 RPL28 NUP35 NEFM EIF2S1 WDR18 EIF4B SDHA YWHAG PFN1 RAB7A HADHA MRPS28 TOMM70 DDX1 HMGN4 SEC22B POFUT1 UHRF1 GATC HNRNPK COX4I1 FUS RPL11 NDUFAF3 ZRANB2 ERH CSTF2T EIF5A SNRPB DPM1 SYNCRIP PMPCA GLS LMNB2 MATR3 UQCRC2 GOLGB1 NOLC1 PTGES3 GAPDH CCDC124 SRSF9 GSTK1 RPS3 HNRNPC TXNDC5 MRPS26 PCYOX1 RPL21 SF1 RUVBL1 HNRNPH3 DDX17 CWC15 MRPL16 KHSRP PGRMC1 SEC63 PCBP1 PDIA3 SRSF8 MCCC2 RCC2 KHDRBS1 SEC61B PSMA3 HSPA4 TIMCC CALML5 MRPL12 RPL18 RPL30 EMC8 PRDX4 RPL38 ALDH2 ACAT1 ECH1 GOLM1 SF3A3 C1QBP PLD3 SNU13 EEF1B2 SRSF6 EIF2S3 PEBP1 PRMT1 GSN YBX1 HMGA1 HIBCH RPL7A UQCRH SPTAN1 RBM25 SARNP MYDGF LDHB MXRA7 NDUFS3 TFAM CBX5 SSR1 HNRNPF ARG1 BRD4 PHB1 DAD1 SUCLG2 SFPQ MRPS7
Column: 41419_2024_6896_MOESM5_ESM.pdf-2-ERAL1

Genes (129): PFN1 MRPS30 MGME1 DLAT SACM1L EMC1 SRSF6 OPALIN CHCHD3 RPS3A PLCH1 EIF5A CCT6A OXA1L PRKAR2A COX6C LMNB2 SFPQ ATP2A2 EIF2S1 RPL24 TPI1 PA2G4 IRS4 H3C1 HLA-A SRSF1 DDX17 LYZ RPL22 ACTN4 ATP5F1C ADAR HDAC2 VRK1 CALML5 SUCLG2 SF1 CCT2 HEXB SNRPB RPS2 XRCC6 MRPL57 TIMM50 FLG HSPA1A DPM1 RPL30 PPIA ETFB IDH2 PDIA3 H1-4 HNRNPD RPS25 BCAP31 PRDX4 RPN1 HNRNPF PRDX1 SNRPF TFAM CACYBP C1QBP NOLC1 KGD4 GTF2I RPL17 DHCR24 HSD17B1 RPL32 ATAD3B RTN3 ALYREF LIN7C EEF1B2 LDHA SPCS2 CLPX U2AF2 TAF15 STIP1 PDHB PTBP1 MXRA7 RCC2 HNRNPL RPL26 RAB11B ETFA H4C1 NUCLEOLIN NEFM RPS5 ERO1A MYH9 NUP62 MYL6 ZRANB2 EEF2 CYB5A HIBCH UBA1 FAU UQCRH CANX RPS4X ACAT1 WDR18 H2AX BCLAF1 MRM3 RPL21 RPL5 SFXN1 CALM1 HADHB COX4I1 MRPL44 ACADM RPS14 HMGB1 HNRNPK NDUFA1 ATP5F1E TSFM ATP5F1A ARG1
Column: 41419_2024_6896_MOESM5_ESM.pdf-3-ERLIN2

Genes (133): CYB5A PRDX1 DARS1 LDHA C1orf35 TSFM KCTD5 U2AF2 BCAP31 RTN3 APMAP ATP5IF1 MTFR1 NDUFB4 ACTN4 RPL24 TIMM50 HDGFL2 NDUFA13 ALYREF RPS3A CHCHD3 C1orf167 HSPA1A CYC1 SACM1L ATAD3B HEXB PGAM5 FDXR NDUFB10 DCD ACADM SRSF1 RPL26 DLAT RPN1 FLG MRPS30 EIF4A3 KGD4 MRPL57 SOD2 RPL5 DHCR24 HMGB1 ATP5F1C EMC1 PLCH1 HSPA9 SPCS2 ATP5F1E SFXN1 U2AF1 MRPL44 MRPS2 ERO1A GOLIM4 SNRPF LIN7C DDX5 GTF2I PDHB CLPX SCP2 RPS2 STIP1 ADAR FH NUP62 RPS25 NUP153 TPI1 CLPP MRPS31 SRSF10 GRPEL1 UQCRC1 ETFA SLIRP ERP44 HSD17B1 NUDT21 CCT6A CRELD2 EPB41L2 IRS4 NDUFAF1 IDH2 PNN RPL22L1 MRM3 MGME1 CLTC YARS1 H1-4 PABPN1 AHCY H3C1 RPL23A HNRNPL ETFB PTBP1 HDAC2 PRKAR2A TACO1 UBA1 COX6C HADHB PDCL2 PTGES2 CALM1 VRK1 CYB5R3 NPM1 MYL6 HLA-A OXA1L VDAC3 PA2G4 CCT2 CANX NENF RPS5 STOM ATP5PO CKMT1A HSPD1 RPS14 TMA7B CHMP1A EEF2 HNRNPD
Column: 41419_2024_6896_MOESM5_ESM.pdf-3-RPL22

Genes (132): VDAC3 MRPS2 CLTC PIN4 CHMP1A YARS1 CCT3 TPM3 FH U2AF1 TUBB4B SOD2 TMA7B MRPS18B GSDMA MRPS18A STOM HDGFL2 EIF4A3 LTF DARS1 UBTF PRKDC CHTOP CCT5 CHD4 ANXA5 CLPP C1orf167 CYC1 HSPD1 TUBB CALU GOT2 SRSF10 TFRC PDCL2 KRT8 KRT16 ATP5F1D KRT78 SF3B2 SART1 ATP5IF1 CHCHD1 DCD PABPN1 PITRM1 CRELD2 MRPS31 MRPS27 FDXR SCP2 C1orf35 BSG MRPS23 NUP153 GOLIM4 TUBA1B NONO SND1 DDX39B PRPF40A FABP5 HSPA9 ACTC1 RALY ITGB1 AHCY NDUFB4 DEK RNPS1 NUDT21 ERP44 ACTG1 EIF2S2 PTGES2 KPLCE APMAP AGK EMC2 NENF PDIA6 KRT9 PNN PRKCSH TPR FKBP1A MTFR1 RBBP4 SLIRP SRRT UQCRC1 HNRNPU RPS15A HM13 PTMA RACK1 RPL10 NDUFB1 RPL23A PABPC1 EPB41L2 RPL22L1 LSM7 TACO1 RPL36A NPM1 APPL2 CKMT1A ENO1 PGAM5 TXN PTMS ABHD10 PMPCB GRPEL1 PKM DHX9 ACO2 CYB5R3 RAN KRT17 RPS12 IMPDH2 DDX5 ATP5PO CPOX BRD2 TM9SF4 APOO RBM4
Column: 41419_2024_6896_MOESM5_ESM.pdf-4-KCTD5

Genes (122): CRYAA NCOA5 RPS15A PITRM1 ATP5F1D PRKCSH ALDH1B1 TCERG1 MRPS18B MRPL46 TCOF1 LSM7 RPLP2 RBM4 CALR ATAD3A RPL27A DHX9 TAGLN2 MRPS23 TPR APPL2 EIF2S2 ACOT13 MRPS27 CPOX KRT8 CHCHD1 RPS16 HM13 MARCKS PTMS TRA2B CAT RPL29 PARK7 TMEM109 UBTF MRPL43 DDX39B DLD KTN1 ANXA5 PRKDC CCT3 TM9SF4 AGK RPS12 MRPL37 PKM TSLIG3A CHD4 RNPS1 YWHAQ ITGB1 KPLCE IDH3A SND1 RALY ZFP91 CHMP4C STOML2 PSAP SRRT RACK1 TUBB4B PRPF40A PMPCB SLC25A3 PABPC1 ACTG1 VN1R5 COX19 RCN1 EMC2 GNB2 CLTA FKBP1A SF3B2 IMPDH2 RPS28 EIF4H EFTUD2 ECHS1 TOMM40 TFRC FBL IMMT SRSF5 BRD2 CCT5 APOO PSMA4 ABHD10 HIC2 TPM3 GOT2 ELAVL1 NUCB1 BSG RBBP4 DEK TARDBP RPL10 SART1 BCAS2 M6PR CALU NONO LONP1 RAN PIN4 MRPS18A CYCS ACO2 HMGN5 TUBB CHTOP ATP5ME ACTC1 RPL36A OAT
Column: 41419_2024_6896_MOESM5_ESM.pdf-4-PDIA6

Genes (59): RPLP2 NUCB1 HIC2 STOML2 RPL27A HMGN5 DSC1 CTSD FBL TSLIG3A PSMA4 LONP1 CALR ATAD3A OPALIN VN1R5 SRSF5 RPL29 IDH3A TCOF1 MRPL43 OAT MRPL46 KTN1 CLTA EIF4H RBM3 ECHS1 GNB2 COX19 ATP5ME RPS16 TOMM40 RCN1 TAGLN2 PSAP CAT SLC25A3 ELAVL1 CHMP4C PARK7 CYCS TARDBP RPS28 BCAS2 TCERG1 EFTUD2 ZFP91 DLD M6PR YWHAE YWHAQ IMMT ACOT13 TRA2B NCOA5 KRT5 MRPL37 CRYAA
Column: 41419_2024_6896_MOESM5_ESM.pdf-5-MARCKS

Genes (36): NPM1 HSPA1A CALR PHB1 MDH2 HSPA9 SERBP1 HNRNPH1 SHMT2 CANX LMNB2 HMGB1 HSPE1 HSP90AB1 RPS3 ALYREF IMMT DDX5 TUFM SFPQ HNRNPK VDAC2 PDIA3 RBMX ACTG1 GOT2 RACK1 ALDOA HSPD1 PRDX4 HNRNPC H1-4 MARCKS NONO PDIA6 P4HB
Column: 41419_2024_6896_MOESM6_ESM.pdf-0-Unnamed_0

Genes (5): HNRNPK IMMT NPM1 CANX SERBP1
Column: 41419_2024_6896_MOESM6_ESM.pdf-0-Unnamed_5

Genes (83): AGPS ADPGK AGRP AFG3L2 AIG1 AKR1C1 AK3 AKT1S1 AIFM1 AGAP3 ADPRHL1 ADGRB2 ADGRL2 ADH6 AGR3 PALM2AKAP2 ADGRG3 AKAP11 AIFM3 AKT3 AKAP6 AGAP1 AGAP5 AK4 ADGRD2 AIM2 AHNAK AGO1 AKAP12 AHR AFAP1L1 ADGRB1 AGTR1 AKAP8L AK7 AFF1 AGPAT3 ADGRL3 ADGRG1 AKAP10 AFF3 ADIPOR1 AKR7A3 AKAP13 AKAP17A ADRB2 ADORA1 AGAP6 ADRM1 AGAP4 AKAP1 AGXT2 AGGF1 ADGRF5 AGPAT5 AFTPH ADPRH AKAP7 AKTIP ADM5 AGER ADGRV1 AGL ADRA2A ADRB3 ADH5 AKNAD1 AIDA AKR7A2 ADNP2 AKR1B15 AK8 AGBL2 ADGRE1 AIMP1 AJAP1 AGMAT AHI1 AFF4 AGAP9 AFG1L AIRE AKAP9
Column: 41419_2024_6896_MOESM6_ESM.pdf-17-ADD3

Genes (78): ANKRD20A1 ANKRD18B ANXA8 ANKRD35 ANXA7 ANKRD60 ALPP ALG11 ANKRD40 ANKRD54 AMOTL1 ANAPC11 ANKFN1 ANAPC5 AMER1 ANKRD23 ANGPTL8 ALG2 ANKRD30A AMY1C ALG5 ANKRD10 ANKRD17 ALDH1L2 ANGPTL5 ANK3 ALDH16A1 AMOT ANKK1 ANKRD6 ANKRD31 ALAD ANKIB1 ANXA2 ANKH ANXA8L1 ALDH3A2 ANKRD33 ANGPT1 AMZ1 ANGPTL3 ANGPTL6 ALKBH6 ALMS1 ANKRD36B ANKRD27 ALDH7A1 ALS2CL ALCAM AMD1 ALG3 ANKLE1 AMDHD1 ANLN ANKRD13B ALDH9A1 ALDH6A1 ALDH1L1 ANKS6 ANKS4B ANAPC4 AMPD2 AMH ANKRD12 ANKRD30B ALOXE3 ANG AMN ANKUB1 ANO3 ALKBH8 ANAPC7 ALDH18A1 ANKRD13D ALKBH1 ANKRD46 ALLC ALG1L2
Column: 41419_2024_6896_MOESM6_ESM.pdf-23-AL772337_1

Genes (130): ARPC3 ARHGEF28 ARID5B APPBP2 ARID1A AP2B1 ARHGEF1 ARHGAP9 ARFGEF1 BMAL2 ARF3 ARL4C APOLD1 ARHGAP36 APOOL AQR ARFGAP1 APBB1 AP1G1 ARPP19 APOA4 APCDD1L ARAF ARL14EPL ARSK ARL2 APLP1 ARNT ASB13 APBA1 ARHGAP10 ASAP1 ASB7 ARHGAP4 ASAH2B ARHGAP5 ARHGAP35 AP3D1 APOBEC3B ARL10 API5 APC ASAP2 ARL6 ARID1B ARFIP1 AP5Z1 ARHGAP24 ARTN ASH2L ASNS ARHGEF39 APBA2 AP4S1 AP5M1 ARHGEF3 ASB8 ARSB ASIC5 ARSD ARMCX3 ARRDC5 ARSI ARHGDIG ARHGAP42 APPL1 ARHGAP22 ARFGEF2 AQP9 ARHGAP32 APEX1 ARL5C ARHGAP26 ARHGEF10 ARID4A AS3MT ASMTL AQP1 ASIP ASGR1 ASB17 ARR3 ASB16 ARL6IP4 ARHGAP6 ARHGAP33 APLNR ARHGEF9 AP5B1 ARHGAP28 ARL14EP AP3B1 AP1G2 APOL3 ASIC3 AR ARID3C ARC ARHGAP31 ARPIN APH1A ARHGEF16 ARL9 ASCC1 APP ARMH1 ARRB1 ARL5A AP2S1 APRT ARHGEF37 APOBEC3D ASIC1 APH1B APOC2 APOL1 ASH1L AP3S2 ARFGAP3 AP1AR ARPC1B ARL3 ARMC12 APBB3 ARHGAP27 APOL2 ARHGEF12 ARHGAP12 ASAH1 ARCN1
Column: 41419_2024_6896_MOESM6_ESM.pdf-25-AP005329_3

Genes (126): BBOX1 ATXN2L AWAT2 BCKDHA ATXN7L2 ATMIN BCL2L12 B4GALT7 ASTL BCKDHB BCL7C BEST4 ATF1 B3GNT2 BARX1 ASTN2 ATP5F1E ATP2A1 ATP6V1H B3GAT3 ATP11A SPMIP1 BBS2 BCAR3 BDH2 ATAD3A B4GALT2 BECN2 B3GAT2 BBS9 ATG4B BCL2L2 ASPM AUP1 B3GALT5 ATG16L2 ATL1 BAK1 BABAM1 ASRGL1 ATXN7L3B ATP13A1 B3GNT8 B3GALT9 AURKC ATAD3B AVIL ASPSCR1 AURKA ATP10D BCL3 BASP1 AUH ASXL2 ATP5F1A AZI2 ATXN1L ATP8B3 BCO2 ATL3 BCORL1 ATP6V0A1 QTGAL ATAT1 BCL2 ATP6V1B2 ATRN BAIAP2L1 ATP13A4 ATG4C ATP6V1A ATL2 ATF5 ATF2 BAG5 ATP2C1 AVEN AXIN1 BAG1 DCAF5 ATP7A BEND6 BCAS3 ATAD1 ATP6V1C1 ATP1A3 AVPR1B ATP1A1 BBX ATP8A1 B4GALNT4 ATG3 B4GALNT2 ATXN1 AUTS2 BCAS2 BCL10 B3GALNT2 BCL9 ATP5F1B ATP6AP1 BCL2L13 ATRX ATP5MC1 BBS7 B4GAT1 AURKB BDKRB1 BCDIN3D ATP2C2 BBS12 ATP5PB BAHD1 ATP6V1D BANF1 ATPAF1 BACE2 ATP2B3 BBS10 ATAD5 B3GALNT1 ASPHD2 BCOR ATE1 AUNIP ATP5MF
Column: 41419_2024_6896_MOESM6_ESM.pdf-26-ASNSD1

Genes (113): C11orf98 SPMIP3 BPY2B BGLAP C10orf120 C19orf18 SHFL C17orf107 CLMB BYSL BOP1 BMP1 BRDT SPMIP5 C11orf58 SPRING1 BACC1 BST1 BLZF1 ARK2N BMP5 BTBD8 C19orf38 C16orf86 MTNAP1 NEBL BORA BOD1 BUD23 C19orf53 ABTB3 BTG3 GPRASP3 C16orf95 C1orf122 BUB1B BRD9 BTBD7 BIRC5 AIRIM C1D C1orf146 BMPR2 CHCT1 C16orf82 C11orf91 BRSK2 BPHL PGBDF BLCAP BSDC1 BPIFC BNIPL BMP2K BFSP2 C19orf81 BPNT1 BLOC1S5 BNIP3 FSAF1 BLACAT1 BOC C16orf90 BRICD5 BPGM BIRC6 BORCS7 BRS3 BTN1A1 BICRA C10orf90 HROB C11orf24 BSPRY C19orf73 C1orf115 ZC3H11D BRMS1L BTRC BMPER SEPTIN4 BRPF3 BKGD C17orf67 HAPSTR1 BHMT UQCC6 BTBD19 BLMH BTG4 BPTF BUB1 BEX5 NOPCHAP1 BPIFB4 BTD MEIOSIN BRD3OS BICRAL BLM BOLA2 BOLA3 BTBD9 BID BRF2 BUD31 C10orf105 BRSK1 BEX4 BRAF BEX2 BOD1L1 BRD3
Column: 41419_2024_6896_MOESM6_ESM.pdf-27-BET1

Genes (123): C1orf74 C20orf203 CA6 CA4 CASP4 CATSPERD CALB2 C9 C6orf89 CAAP1 C5orf34 GOLM2 ARLN CALML5 CFAP276 C8orf74 C2orf66 CASP9 C9orf85 CATSPER1 C1RL CADPS2 CACNB3 CACNB1 CAB39L C3orf85 C21orf91 C1QTNF5 C1QL1 C6orf141 CABP5 CABP7 CALM1 CAPN10 CAPN8 ECRG4 C3orf38 CABYR CARMIL2 C21orf58 C5orf24 BBLN CACNA1B CASP5 CALHM4 C6orf47 C1QTNF1 C8orf76 C1orf159 CARD11 CASR CALCRL CAP1 CACHD1 C20orf204 C20orf141 CARMIL1 CACNA1G CAT C2CD2L CALHM5 C2orf92 CAMK2N1 CACNG6 RBIS CBLL1 CAPZA1 CARD14 CARS2 CAMK2N2 LTAP1 C8G CARD9 C1orf94 CACNG2 C3orf70 CARS1 CATSPERT CARD19 CAVIN4 PGCKA1 CAP2 C1orf216 CABLES1 C1orf174 CAMK1 CAND1 CALR3 TRAPPC14 CAVIN2 C5orf58 CARNS1 C22orf31 C1orf35 C1orf210 CASKIN2 CATSPERB CAPRIN2 CALCOCO2 C1orf53 CA5B C1QTNF6 CALML6 C1R CANX C1S CAGE1 C20orf144 NICOL1 C1QA CABLES2 PEX39 C6orf118 CALM3 CAPS CAB39 QNG1 CALD1 SPACDR CAMSAP1 CAPN3 C4BPA CARNMT1
Column: 41419_2024_6896_MOESM6_ESM.pdf-28-C1orf147

Genes (133): CDCA2 CD14 CDHR4 CBX7 CCDC57 CCL7 CCDC17 CD1E CBR4 CCSER2 CDH18 CCSER1 CBX8 CDKL1 CDH13 CCDC47 CCNG2 CDC42 CCL25 CDC73 CD19 CCDC42 CCNL2 CCDC85A CDADC1 CBX4 CDC23 CCDC171 ZNG1A CDC20 CD302 CCDC137 CCDC14 CCDC167 CCDC9B CDH16 CDH15 CDK11A CCDC110 CCDC34 CCDC74B CBS KASH5 CCNB1 CCL11 CDK19 CDKAL1 CCDC186 CCDC24 CCNF CDCA5 CD164 CCL13 CD72 CD82 CCDC158 CCDC40 CD59 CD46 CCDC88B CCDC89 CDC42BPB CD2AP CDC6 VMA22 CCND1 CCDC121 CDC42BPA CCDC8 CCDC136 ODAD1 CCDC117 CDK5R2 CDC45 CCNYL1 CCNI CCDC71L CDC25B CENATAC CCDC197 CDK3 CCDC25 CCDC43 CCNA2 CCNE1 CCDC78 CCM2 CCDC154 CDC40 CDC42SE2 CCDC18 CD93 CCDC74A CCDC85C CCNG1 CDC14B CCDC83 CDK5RAP3 CCDC91 CDCA7 CDC37L1 CCDC149 CCDC63 CCDC134 CCER2 CCNDBP1 CDK1 CDC25A CDKL2 CD300E CCDC6 CDK16 CDC25C CDCA3 CD34 CDC42BPG CCNB2 CCDC28B CDC7 CCDC87 CDK5RAP1 CCDC194 CDCA8 YJU2B CCNY CCR10 CCNA1 CCDC28A CC2D2A CDHR2 CFAP119 CD44 CDH1
Column: 41419_2024_6896_MOESM6_ESM.pdf-29-CBR3

Genes (122): CFAP47 CDRT4 CELSR3 CIPC CKLF CKM CENPO CEP120 CEP164 CFB CKAP4 CHURC1 CHRNA5 CLASP2 CFAP44 CEPT1 CHRNA9 CDKN1B CEMP1 CENPT CHAT CIB1 CHMP1B CHEK1 CLASRP CENPF CHRNA3 CFAP45 CDS1 CEP104 CEP68 CDKN2B CLDN11 CENPA CHFR CEACAM1 CLDN14 CEP290 CFAP300 CDKN2AIP CHST4 CILP CHST6 CEACAM4 CEBPZ CHMP3 CHD8 CEP131 CHI3L2 CHEK2 CLCC1 CEBPD CHAF1B CKAP2L CHRNB4 CFHR3 CFAP97 CFAP73 CHIC1 CHAC1 CELA2A CHGA CGB5 CEP83 CHMP4C CFAP298 CDYL CERCAM CKS2 CENPE CGRRF1 CHDH CEACAM16 CIB3 CLCN7 CLCN5 CENPH CDKN3 CGNL1 CENPK CHD9 CENPM CHST5 CLDN10 CHD6 CFAP100 CHMP2B CHTF8 CLCN4 CHPF2 CHAMP1 CENPW CHUK CENPI CHKB CLASP1 CES2 CHM CFAP54 CHMP5 CEBPB CILP2 CISH CHRNA10 CHTF18 CGGBP1 CGB2 CDKL5 CEP350 CEACAM19 CHRNG CGN CFAP221 CLCA2 CDS2 CHRM3 CITED2 CEP55 CDRT15 CFAP161 CELF3 CFAP126
Column: 41419_2024_6896_MOESM6_ESM.pdf-30-CDKL4

Genes (134): COL6A2 CLEC4G COL2A1 CNGA1 CNOT1 CNNM2 COQ10A CLMN COA7 COG5 CPSF4 CPEB3 CLGN CNNM3 COX6C CNOT8 COL4A5 CPNE3 CPQ COX20 CORT CLEC2D CLP1 CORO1B COPS2 CPXM1 CNN3 CNKSR3 CLDND2 CNOT6 CNPY2 COL4A4 COL22A1 CMTM8 CPLANE2 CNPY1 CLDN9 CNGA3 CMBL CNPPD1 CLIC2 CORO7 CPOX CRABP2 COX11 CNIH2 CPT1A CLN5 CLEC14A CLOCK CLHC1 COLGALT1 CLIC4 CMTR2 COMMD5 CPNE7 CLDN4 CNTNAP1 CNFN CCNP CLINT1 CRAT CNOT4 COL11A1 CPA3 COG3 COPS4 CLVS1 COX19 CLYBL CLIC5 CPEB1 CPT2 COL6A1 CPB1 COLGALT2 COX16 CERT1 CMTM7 CLPS COL9A2 CRADD CLEC19A CPSF1 CLIP3 CNDP2 CLMP CPA4 COMMD4 CPPED1 CPA2 CLRN3 CPSF4L CNOT7 CNST CLPX CLK2 COL25A1 COL20A1 COG6 CPEB4 COBL CPXCR1 CLSTN1 CNIH1 CLIC3 CLPSL1 COLQ COX6B2 CORO6 CNTD1 CLEC2B CLTRN CPA5 COL21A1 CNOT6L COL7A1 CPNE1 COMMD2 CLPB COX7B2 COPS7B COX15 CPT1B CNGA4 CNTNAP5 CNPY3 CLEC2L CLEC3B CPM CLEC18B CMA1 CPLX1 CMTM3
Column: 41419_2024_6896_MOESM6_ESM.pdf-31-CLDN22

Genes (118): CRELD2 CTNNA1 CWC27 CSAD CYP19A1 CT47A7 CTSA CTR9 CYP2J2 CSNK1D CSTF1 CTSG CT45A2 CTBS CUL4A CSAG2 ZFTRAF1 CT45A1 CRX CYP26C1 CSNK1A1 CYP2U1 CRYL1 CRYBG2 CTRB2 CTSO CYP2D7 CRYGN CRBN CRTC3 CTSZ CUBN CRNKL1 CT47A9 CXCL13 CXorf65 CT45A10 CSTF2T CREBL2 CTBP1 CT47A1 CWC22 CXorf51B CSMD3 CTNND1 CSNK1G3 CT47A10 CSNK1E CUL3 CST8 CRISP1 CTAGE6 CST2 CWF19L2 CYB561D1 CSRNP1 CTU2 CXCL1 CYB5A CREBRF CT47A2 CRYBA4 CYB5D2 CRYGS CYP2C9 CTCF CREB3 CYP7B1 CREBBP CYP4A11 CTXN1 CSF2 CYB5R2 CYP2E1 CRYBA1 CT47A6 CYBC1 CTBP2 CT47A8 CX3CL1 CTRC CT47A5 CXCL8 CTNNB1 CROT CT47A3 CUL5 CSAG3 CYP3A7 CYP2B6 CREB1 CYFIP1 CRIPT CXCL3 CYB5D1 CTDSPL CSDE1 CRYZ CXCL5 STEEP1 CRY2 CYFIP2 CT47A11 CYP2D6 CTRL CYP4V2 CYP21A2 CYP26A1 CYBA CRP CRIM1 CXCL2 CYP51A1 CSF1 CYLC2 CT47A12 CYS1 CT47A4
Column: 41419_2024_6896_MOESM6_ESM.pdf-32-CRB3

Genes (130): DGLUCY DLC1 DMXL1 DHX58 DESI1 DHDDS DCAF7 DCLRE1A DDX47 DIRAS2 DGAT1 DMGDH DAB2IP DEFA1B DMRT3 DEPDC1 DDX39A DET1 DNAH17 DCP1A DFFA DIAPH1 DKKL1 DGKK DAAM1 DAND5 DHX9 DCD DNAAF3 DDX55 DDA1 DENND5B DDAH1 DEFB124 DDX60 DDX25 DLK2 DISP1 DHRS12 DCST2 DAW1 DENND2C DMBX1 DNA2 DDX1 DIMT1 DENND4B DDIAS DAPK1 DCTPP1 DBI DHDH RIGI DBN1 DDX6 DHFR2 DEPDC1B DCTN3 DLGAP4 DENND4C DGUOK DIS3L DAGLB DLGAP5 DDX56 DHX29 DEF6 DEPTOR DAZAP1 DLX4 DDX59 DAZAP2 DCTN1 DDX46 DENND1A DDX50 DHX40 DIP2B DLAT DCAF10 DENND1C DDIT3 DHTKD1 DBT DCBLD2 DCAF12 DIS3 DBR1 DGKG DCHS1 DBX2 DERL3 DEFB123 DCTN6 DIXDC1 DHX15 DLEC1 DNAAF2 DBH DDX3X DAOA DLST DIP2C DCAF4L1 DAB2 DDX24 DMRTA1 DNAH14 DMTN DGKH DHH DDX39B DDX11 DBF4B DENND6A DHX34 DBF4 DDO DAZ4 DEFB118 DNAH1 CYYR1 DDX4 DGCR2 DARS1 DDC DAP3 DCAF11 DCST1 DDB1
Column: 41419_2024_6896_MOESM6_ESM.pdf-33-CYSLTR1

Genes (94): DNAJC18 DPRX DXO DSG3 DUSP3 DNAH3 DNAJC11 DNAJC16 DOCK4 DNASE1L2 DNAJC27 DOK7 DNAL1 DRP2 DNMBP DNAJA1 DSTN DSP E2F7 DRC7 DNAJB7 DND1 DRD4 DNAJC22 ECE2 DYM DUSP11 DOCK7 DVL3 DNAJC3 DRAP1 DNAJC1 DOCK8 DUSP23 DPPA3 DPF1 EBI3 DPP4 DYSF DYNC1I2 EARS2 DQX1 DRGX DNAJB9 DPPA4 DYNC1LI2 DYRK4 DNAJB14 DPYSL2 DUSP14 DNAJC2 DNTTIP1 DUSP9 DYNC1H1 DPYSL3 DSTYK DYNLL2 DNAJB11 DNASE2B DRC1 DTWD2 E2F2 DNAJC12 DONSON DNMT3B DYNC2H1 DUS1L DNMT3L E2F1 DOCK1 DOCK9 DNTTIP2 DUSP16 DTX2 DYRK1A DNAJA2 EBAG9 DNHD1 DRD5 DNLZ DNASE1L3 DNAJB4 DYRK3 DNAJC13 DNASE1 DSEL DOK3 DPH7 EAPP E2F5 DTYMK E4F1 DNAJC28 DYNAP
Column: 41419_2024_6896_MOESM6_ESM.pdf-34-DNAH17-AS

Genes (101): EIF4E3 EIF4EBP1 EFCAB11 EPHX2 ENO3 EIF5A EML4 EGR1 ENPP3 EPG5 MIDEAS EIF4H ELK4 EPS8 ENPP5 EMG1 EMX2 EIF4EBP2 EME2 EPHB4 EFNA4 EMCN ENTPD5 EDAR ENTHD1 ELOVL7 EEF1A1 EIF2S1 EIF4A1 EFCAB14 ENO2 EGLN1 EIF4G2 EPB41L1 EPHA8 EN2 EHD3 EMC9 EIF4B ENPP4 EIF3L ENPEP EFL1 EPHA4 ECPAS ENKUR EML1 EPC2 EHD4 EIF2A EFHD2 EIF3C ECHDC1 ELF1 ENDOD1 EIF3A EID1 EMP3 ENTPD6 EP300 EGLN2 EFCAB8 ELK3 ECHDC3 EPAS1 ENO1 ECI2 ELMOD3 EDEM2 EIF5 EFHD1 ELP1 EPPIN EHHADH EDA ELP3 EFCAB10 ERBB2 ENGASE EPB41L5 EPS15 EGFL8 EFCAB13 ELP4 EME1 EPS8L3 EPHA10 EPOP ENAM EIF1B EEF2 EHBP1 EML2 EFNA5 EPM2A ELMO2 EFNB2 EDNRB EPB41L2 EIF2B3 EPB41L4A
Column: 41419_2024_6896_MOESM6_ESM.pdf-35-ECEL1P2

Genes (126): FAM168A FAM114A2 FAM25A FAM120A RUMY3 FAM13B FAM120B ERCC1 SACK1E FAM8A1 FAM90A15 EXTL3 FAM90A26 FAM177A1 ERO1B ETV3 FAM156A GARIN1B F2RL1 FAM187A FHIP2B ESYT2 MIMS2 ETFBKMT FAHD2A ERC1 EXOC7 F3 ERMP1 ESYT1 F2RL3 EXOC5 ERP44 TSLIG3B FABP12 FAM236B ERC2 FADS3 ERN2 EVC FAAP100 RUMY4 FAHD1 ESRRG FAM78B FAM161B ETFA EXOC6B EZR ERLIN2 FAM110C F2 FAM229A FAM209A GARIN1A FAM234A FAM20A EYA1 FAM219B EXD1 CIBAR2 EYA3 FAM186A FAM236A EXO1 FAM111A TAFA3 FAM53C EZH2 FAM227A ESR2 FAM133A RUMY1 ERCC6L2 EREG FAAH FAM167A ERMN FAM168B FAM90A1 EXO5 ERICH6B FAM90A13 FAM227B MIMS1 ETS1 FAM204A FHIP1A SACK1A EXOC8 ARB2A FAM50B EXOC4 FAM53B FAM193B SACK1C PABIR1 FAM216B ETNK2 FABP5 ERICH5 EVPL ERCC4 FAM209B FAF2 ERBIN FAM90A3 FAM171A1 FAAP24 ERCC6L ETV6 EXD2 FAM53A EVL FAM174A ETFDH FAM50A EXOSC1 RUMY2 ERVW-1 FAM184B GARIN2 F7 ESD LRATD2 FAM117B
Column: 41419_2024_6896_MOESM6_ESM.pdf-36-ERBB3

Genes (128): FANCD2 FGGY FHL5 FBXO24 FBXO46 FBXL3 FBXO43 FOXD1 FKBP11 FRAS1 FN3KRP CEP20 FRMD3 FBXO48 FBXO3 FOXL2NB FBXO38 FOXO4 FCGR1A FITM2 FOXK2 FBP1 FCF1 FNIP1 FBXL5 FRMD4B FRMPD3 FANCA FHAD1 FEZF1 FBXL19 FPGT FOXG1 FBXO8 FASTKD2 FRMD6 FKTN FBXO7 FOCAD FLRT3 FBXL16 FANCC FASTK FBXO28 FCHO2 FMO2 FDPS FBXO21 FBXO34 FNDC4 FASTKD3 FOXO6 FAM9B FGF8 FMNL1 FLNC FASTKD5 FNBP1L FMR1NB FARP1 FRK FMO4 FOXA1 FBXW10 FOXN3 FBXW2 FNDC7 FGF12 FDX2 FOXO1 FOXO3 FRMD5 FRMPD4 FLT1 FCGRT FBXL4 FGF21 FBXL6 FECH FBXW11 FOXN2 FNBP4 FDFT1 FCHSD1 FOXP3 FRMPD2 FEM1B FOXD4L1 FNDC3A FOXH1 FKBP10 FBXL17 FGD5 FNIP2 FOXI3 FBXO30 FRS2 FOXA2 FOXO3B FGF19 FANCD2OS FREM2 FMO1 FASN FLAD1 FLT3LG FCER1A FLNB FCRL5 FARS2 FBXL14 FER FAT4 FNDC10 FKBP6 FREM1 FOXN4 FOXB1 FBF1 FOXM1 FOXL2 FAT2 FGF23 FGF17 FAXDC2 FCHO1 FEZ2 FILIP1
Column: 41419_2024_6896_MOESM6_ESM.pdf-37-FAM9A

Paper: PMC11263707 (part 2 of 3)
